Paper: PMC10714578
Source: Rummagene, which extracts columns of genes from supplementary tables. Genes are given as human symbols even where the study used another organism, and not in the table's order.

Column: 12920_2023_1761_MOESM3_ESM.docx-0-Supplementary_Table_3_Final_extracted_SNPs_2
Caption: ancestry. The insomnia dataset with the largest sample size (dataset ID: finn-b-F5_INSOMNIA, N = 15**3**)  Supplementary Material 3
Genes (37): APOB, PRKCA, ZPR1, PCSK9, FNDC1, DOCK7, INHBC, DDB2, LPL, ABCA1, MLXIPL, GCKR, SLC22A1, SNX9, AGPAT4, MYO1E, ALDH1A2, CELSR2, GALNT2, PRKN, SLC22A3, SLC22A2, TM6SF2, FADS2, LPA, APOE, SYTL3, APOH, CETP, AFF1, MAP3K4, ANGPTL4, IGF2R, DOCK6, MAS1, APOA5, PLG
